Paper: PMC13755091
Gene lists read by software from the paper's tables and supplementary files (Rummagene). Names were converted to human gene symbols, whatever the organism studied; row order is not kept.

Column: 12010_2026_5904_MOESM5_ESM.xls-Overlapping_ALL_5-Gene
Genes (5): DLG2, NR3C2, PRKAA2, GABRB2, AR

Column: 12010_2026_5904_MOESM5_ESM.xls-Mastertarget_table-GENE
Genes (423): SCG3, TACR1, PLCXD3, KRT33B, TEX26, C7, NEK10, TRARG1, FAM149A, SVOP, NEUROG3, CLDN10, CAPN6, LCN10, NPY5R, CYP4A11, CHST4, GNAT1, HAO2, VWDE, MYOT, RCVRN, MYOZ2, RBFOX1, KCNB1, SLITRK3, CLUL1, KRT85, EDN3, PRSS56, SAMD5, RORC, AMY1B, CCKBR, ADAMTS8, UGT2B7, NOL4, SCIN, CAV3, SCN7A, PDK4, TLX1, ADIPOQ, VIPR2, DNAH12, PCDHA11, GPC5, AQP5, PPARGC1A, SH2D1B, HS3ST4, ASB12, LHCGR, FMN2, AGTR1, ATP1A2, SLC36A2, UGT1A10, AMPD1, VGLL2, XKR4, VIT, IYD, TRDN, SYTL5, LRRC2, HPR, LRRC3C, BMP3, MYPN, ZDHHC22, MUC22, DLG2, HLF, SLC28A1, NT5C1A, PDZRN4, CRB1, HP, SEMA3E, FADS6, SEC14L3, GABRB2, SFTPA2, HMGCS2, WFDC6, LINGO4, RPRM, ADCY2, UGT1A7, SHISA6, ART4, SEZ6L, SLC30A2, SORCS1, KCNA1, UNC45B, ASTN1, ATP6V0A4, KLF15, CDH20, FAM135B, AGBL1, KLHDC8A, PLIN1, KCNA4, LHFPL4, B3GNT6, ACTN2, PADI1, CPNE4, SIAH3, RANBP3L, TMEM213, SMYD1, LDB3, DUSP26, HIF3A, P2RY4, DIO1, ARX, PTPN20, TMPRSS11B, ZNF492, PIGR, FAIM2, XIRP2, LMX1A, PLD5, MYLK3, RGS7BP, CGNL1, ENAM, PPARG, PRKAA2, SCN4A, DLGAP2, CFAP61, AADAC, ASB10, SLC5A7, PCDHAC2, TIMP4, AQP4, UNC5D, PLIN4, PRRG3, GRIN2B, SRL, CACNG6, PLEKHS1, SLC5A8, ANKRD20A1, SHISA9, MAPK4, GRIK3, PLN, KCNA5, ANGPTL7, CYP4F12, FGF10, DDX25, SYN2, NCMAP, BSND, PROM1, ATP13A4, CYP4B1, CCDC85A, B3GALT5, FAM107A, RERGL, CCL14, GPM6A, KRT222, UGT2B28, KRT76, SLITRK4, AR, ENTREP1, GPR12, ATP13A5, NPY1R, ASB15, PCDHA4, TAC1, MUC15, SLCO4C1, ERICH3, LUZP2, ALLC, SLC6A4, ERBB4, FCN2, FNDC5, BEST3, LGALS12, RPRML, CIMAP3, KLHL14, SYNPO2L, FMO2, ZCWPW2, ELF5, SH3GL2, TRPM1, DRC5, ERN2, PAK5, TECRL, PIRT, GABRA2, GABRA4, KIAA0408, CYP2C19, RXRG, FBXO40, CDH19, SPOCK3, KLB, ADRA1A, C1QTNF7, CDH12, CNTN2, APOBEC4, KLHDC7A, ADCY8, TYRP1, KDM4E, TRIM63, OTC, PPP1R3C, NTRK3, FAM216B, PCDHA3, CHRM2, DCX, AZGP1, ZNF471, RIC3, HFM1, THSD7B, GOLT1A, GPR26, ARPP21, ESRRG, GRIA1, VEGFD, SLC35F1, PCDH20, PGM5, CTNNA3, VWC2, UGT2B11, AQP2, MUC5B, EPHA5, NTF3, PTPRT, LAMB4, SMTNL1, ADGRB3, RIMS1, EPHA6, WDR17, ADGB, RAB3C, FRRS1L, SCN11A, FUT6, PACRG, MYADML2, HEPACAM, C6, TMEM35A, CHRDL1, BCAS1, SLC4A4, PIK3C2G, NRG2, LONRF2, RSPO1, TMPRSS2, SCRG1, TMEM229A, DPP6, ANKRD66, ADAMTS19, CIDEA, CACNB4, ASXL3, PKHD1L1, DPP10, KBTBD12, PAX1, HPSE2, KLHL38, MYL3, FOXI1, CLVS2, SLC7A14, LDLRAD1, ODF4, SYT9, ANKRD31, CTNNA2, LRRC31, GNA14, SH3BGRL2, MOGAT2, KCNC1, KLHL32, DLK1, PCDHA12, NPY2R, SLC9A4, SEC14L5, GYS2, AMOT, RPS6KA6, CASQ1, STAC2, LMOD3, ATP2B2, XPNPEP2, ASB4, PABPC1L2B, GALR1, GRID2, FAM3D, UGT1A8, KCNJ3, PDE11A, KRT3, GRIA4, GP2, BCL2L15, UGT3A1, PCSK2, TRPV6, KCNC2, SNAP91, ZDHHC15, NDNF, LIPI, SLC1A7, CCL16, SPHKAP, DNAAF6, PDE4C, GAS2, ADARB2, ADH1B, KRT40, NRXN1, SYT4, SLC4A10, NRAP, BMP5, SNX31, ADH4, RNF186, FSD2, PCDHGB4, KCNA2, HTR4, VWC2L, RBM20, ACSM5, MUC19, PCDHA13, ANKS1B, CA8, HCAR1, OXGR1, MRGPRE, CADM2, LRRC3B, HCN1, RBP4, NR3C2, ROBO2, TMEM139, GREM2, UGT1A9, STK33, SLN, TMEM232, RIMS4, MYOM1, LRP1B, TDRD1, CDH22, WFIKKN2, PDE6A, SRRM4, GABRP, PCDHAC1, NXPE1, SLC13A2, ETNPPL, DCT, ZBTB16, ADH1A, GDF5, GDF7, B3GALT1, PLA2G2E, GLYAT, PPP1R9A, GLYATL1, PTCHD1, MYBPC1, MUCL3, EXTL1, CA10, GPD1, TOX3, SCN2B, KCNJ16, NEXMIF, SGSM1, PEG3

Column: 12010_2026_5904_MOESM6_ESM.xls-Overlapping_ALL_4_TCGA-GENE
Genes (24): PCDHAC2, PCDH20, SLITRK3, PCDHA11, KCNB1, LONRF2, LMX1A, PCDHAC1, FBXO40, HFM1, CA10, PCDHA13, PCDHA3, RBM20, TOX3, LRP1B, PPP1R9A, SNX31, GPM6A, FAM216B, GRIK3, CHRM2, PCDHA12, PCDHA4

Column: 12010_2026_5904_MOESM6_ESM.xls-Master_Table-GENE
Genes (509): HS3ST4, KY, DPP10, GADL1, ART4, RANBP3L, CA4, PCDHAC1, SEMA3E, GLOD5, ARHGAP36, TDRD1, SLC1A7, RBP4, CYP4F12, LMO3, BEST3, RIMS4, GPM6A, TOX3, TTR, SERTM2, PAQR9, RORC, SH3BGRL2, ANKRD66, RBFOX1, SHISA6, CD300LG, MYH2, FYB2, CFAP46, LY6G6F-LY6G6D, GAPDHS, PPP1R9A, LGALS12, TMEFF2, NPY, ZNF492, MYLK3, TMEM252, OXGR1, AZGP1, ZNF471, RGN, GLYATL1, ACSM5, SLC30A2, OLIG1, PTPRT, SERTM1, CDH12, ATP1A2, ZBTB16, TRDN, SLITRK4, AGR3, SMCO1, HSD17B13, AQP7, SVOPL, SYTL5, GLYAT, CDH20, ADH4, GAL3ST3, NKAIN3, SBK2, UGT1A8, RNF186, TRIM55, AR, XIRP2, ARPP21, SMR3B, PDZRN4, ARX, ENTREP1, ERICH5, PAK5, MYOM1, TTPA, SGSM1, PCDH20, ADH1B, PRRG3, LIPF, TACR1, MYOZ3, ADCY2, MSTN, CHRM2, CAPN9, LTF, DIO1, CEACAM7, ANO5, MUC5AC, KLHL32, PRKN, SRL, PCDHA4, ENPP3, LHCGR, CILP, GALR1, RAB3C, LSMEM2, CYP1A1, NT5C1A, NEUROG3, TMEM100, LRP1B, DCX, THSD7B, SEZ6L, SCG3, PLAAT5, PRKAA2, BRINP3, GPIHBP1, BRINP2, CFAP65, GSG1L, LONRF2, GPR26, HTR3B, SYNPR, ANKRD20A1, SYNPO2L, NR3C2, FGF14, SLC9A4, KBTBD12, ISL1, KRTAP1-3, VWC2, HAO2, LRRC2, DNAI7, ACTN3, SLC34A2, ODAM, RPRM, ADGRB3, MAPT, FRMPD2, PROM1, PPARG, ENAM, VGLL2, KRT32, FAM3D, RPS6KA6, ASB15, SMIM5, PDE6A, KLHL34, EPHA6, SEMG1, REN, HIF3A, NOL4, PIRT, TMEM232, MGAM2, ATP2B2, FMO2, HLF, CTNNA3, YIPF7, SMYD1, METTL24, TIMP4, GPRC6A, HCN1, SLC35F1, GPD1, NKAPL, FUT6, PPP1R3A, APOBEC4, TRPV6, DRD1, SEC14L5, TLX1, UGT1A9, UNC5D, KCNJ13, C7, FAM149A, PAX1, FXYD1, FGF10, FOXI2, ABRA, AGTR1, LRRC4C, PCP4, SAMD5, PPP1R1A, KCNA5, MUC15, STAC2, FADS6, TECRL, PGM5, PLD5, CCDC85A, CHST4, VSIG2, PIK3C2G, BCL2L15, ABCC8, ANKS1B, IGSF10, PLCXD3, GABRB3, PDE11A, EPHA5, KLHL40, SLC4A10, LUZP2, IYD, SLC5A7, NCMAP, SCARA5, TYRP1, LCN10, DCT, IGSF5, CGNL1, SLC6A1, NR0B2, LRRTM1, CACNB4, CDH22, MYPN, KCNC2, FMN2, MUC21, CLEC4F, SLC7A14, GRIK3, GDF5, TMEM213, GOLT1A, MAPK4, HEPACAM, ABCA8, KLHL38, ANKRD31, NDNF, CRYM, GRIA2, CASQ1, GRID2, SCIN, BMP5, C1QTNF7, SMTNL1, PLIN5, PKHD1L1, PTCHD1, TMEM178A, SLITRK5, ENDOU, STOML3, CLVS2, PCK1, CLDN10, CADM2, HHATL, SSTR1, NTRK3, VWDE, PPARGC1A, RIIAD1, SLC4A4, ERICH3, AMOT, KLHDC7A, FAM3B, SCN4A, LMOD2, LDB3, LHFPL4, LCN15, KRT4, PIGR, SLC46A2, CCDC60, KIAA0408, MYBPC1, NRG3, ZDHHC15, SLITRK3, XKR4, BMP3, LMX1A, SMTNL2, WDR17, KLF15, DLK1, FRRS1L, FBXO40, TFAP2B, KLHL14, FOXI1, HTR3A, UGT2B11, NPY2R, PADI1, MYL1, KEL, DPP6, ASB4, ADRA1A, MYOZ2, CCDC33, ADAMTS8, ESRRG, ATP13A4, CHRDL1, IDI2, FAM216B, CAPN14, PLIN1, GABRA2, P2RY12, HS6ST3, GCNT3, CSRP3, LMOD3, CHST9, CDO1, TSPAN8, CCL14, KCNA1, KCTD8, KRT85, GSTA1, SNAP91, SRRM4, SVOP, CLUL1, OTC, ACTN2, SORCS1, DUSP26, FRMPD1, MYRIP, SLCO4C1, PCDHA3, CRHBP, SMR3A, GPR12, KLHDC8A, SLC7A4, DLGAP2, CCDC178, CPNE4, NXPE1, GP2, METTL21C, KRT78, MT1A, HCAR1, KLK3, SCGB2A2, KRT20, STK33, PLA2G2A, EPPIN, PCDHA12, DNAH12, AADACL2, SPOCK3, PEG3, IL17D, CRISP3, UNC45B, RIMS1, GABRA4, SCRG1, KRT36, PCDHAC2, CTNNA2, SLC36A2, CKM, CACNG1, PLP1, ADARB2, MORN5, ZIM2, PMP2, CA10, PTCHD3, CIDEA, REG4, HMGCLL1, CFAP91, CRB1, CLDN8, SLC5A8, GRIN2B, CYP4B1, CYP4A11, SNX31, LIPI, FAM47E-STBD1, TPPP2, CAPN6, CPB1, UGT1A10, HTR4, PDE4C, SERPINA5, FIGLA, ROBO2, SLC28A1, GYS2, KCNC1, PLEKHS1, TGM3, VWC2L, KLB, B3GNT6, B3GALT1, HFM1, LGI1, SCN11A, RIC3, RXRG, PCDHA13, AQP4, AQP2, RGS22, NEU4, NEK10, NRAP, ADAMTS19, DLG2, ZNF536, FNDC5, TF, ERBB4, TRPM1, PROKR1, RNF225, KCNB1, FAIM2, SERPINA11, ASXL3, NPY5R, ATP1A4, FAM135B, RBM20, CFAP61, GRIA4, SLC2A4, UGT3A1, KRT40, THRSP, NRXN1, UNC13C, KRT76, MMRN1, RCVRN, KBTBD13, GALNT16, PGPEP1L, GIPC2, PPP1R1B, SCN2B, GABRP, GREM2, ASTN1, ANGPTL1, HTN1, TMEM229A, GRIA1, CA8, PLN, ALOX15, AADAC, ARSH, SYT9, CA6, B3GALT5, SHISA9, TMEM72, UGT1A7, XPNPEP2, PCDHA11, GNA14, BCAS1, FSD2, SLC6A4, TMPRSS11B, CAPN13, STMN2, MYH13, CPA1, SYPL2, ASPA, FCN2, RGS7BP, GABRB2

Column: 12010_2026_5904_MOESM7_ESM.xlsx-miRWalk-genesymbol
Genes (299): CAD, ETV3, SLC13A2, LTBP3, USP45, ZNF320, KIAA1671, MYO10, WDR72, P2RY2, NCAM1, AGO3, COL9A1, GANC, CAPZA1, CDS2, SSR3, CNDP2, GPM6B, ZNF345, ZNF404, SLC7A13, RGPD3, KLHL24, RGL1, AHNAK2, HS6ST3, SPIN4, OR4D11, OR52A1, IP6K2, ADK, SPRED1, NAT10, PPM1A, VCPKMT, BHLHE22, NPR2, AMIGO3, SEC23A, CLPB, PRICKLE1, AASDH, XK, LRRC63, KCTD10, ANKRD44, PCDHB15, H2BK1, ADIPOR2, METRNL, AGTR1, SLC8A3, NDC1, PIGB, NOVA2, TAF4, SPO11, CREB5, DNHD1, PHEX, ATP6AP1, IPO13, SLC16A7, WDR35, CORO2A, RGMA, TP63, IL19, FBXL7, TRAPPC13, BMP2, SSR1, HSDL2, SEMA4F, ZFX, MR1, CDK6, PHIP, NBAS, LRP1B, GNAQ, RNF41, DCN, SLC36A1, FLNB, HSD3B1, GYS1, PPRC1, PRPF38B, OR5A1, SATB2, BHLHE40, HERPUD1, CDCA3, NPTX1, PTCD2, LAMA1, ARL13B, SAR1A, PAQR8, ATP8A2, TEX2, BHLHE41, EMC10, GOLGA2, SLC43A2, GLP1R, YIPF4, PTX4, FILIP1, OR5A2, TRAF3IP2, CCNG1, ELP3, SCN1A, GPR174, FAM13C, STC1, SLC52A2, CHTOP, ABI3BP, HOXA1, DYNC2H1, GVQW3, STBD1, PDXDC1, ITGB8, KCNJ3, LRFN5, ZNF652, LUM, DTWD1, SAR1B, PTPRR, ME2, PDCD2, ZNF181, SLC26A7, FAM199X, ATM, ST3GAL1, NEB, SUPT20H, PHETA1, SYNE3, NECTIN4, MIOS, RNASE4, PAFAH1B1, MTMR1, TNS1, CLN8, ACE, NAA25, CDO1, STMN4, BMF, B3GALT1, SLC7A2, SLC45A1, DLG2, LIPG, CNNM2, ST18, STAG2, RAB11FIP1, ELOC, ARHGAP28, HDAC9, TRIM24, ITSN1, PDLIM5, CRPPA, SLCO1C1, OR2H2, TMEM106C, MAN1A1, CMC1, EGR3, TGFBR2, ASTN2, FAM161B, FBXO30, ADAM8, SNX13, GARRE1, CORIN, SLC60A2, RALGAPA1, UGT1A7, SCN9A, ODF2L, PASK, MDM2, BTN2A2, SHB, PEAK1, OXGR1, RASSF5, PLXDC1, OBI1, ARHGEF6, PFKP, LNX2, NCK1, ZNF618, PDZRN3, NUP188, CEP97, PPFIBP2, FBXO47, DGKE, BZW1, PEA15, KIF3C, SLC35F3, LASP1, FCHSD2, SELENOT, GPRIN3, HLF, PLCXD1, WIPF1, MEF2C, NUP37, FBXO21, MON1B, OR51D1, PCDHA10, OXR1, AGBL1, CEBPB, LCORL, RHO, BICD1, HMCN1, MPHOSPH9, PRRG3, AIFM2, NAV1, ZNF26, KLHL3, CCDC102B, STUM, ARHGAP12, CACNA1D, ACTN1, CNGA1, LYPD4, HOXB3, PWWP3B, NACC1, ADGRE2, ZMAT2, ANP32E, NRXN1, KCNAB1, KLHL14, GNAI2, LRPAP1, ZNF141, RORA, CNST, CTSC, DEFB125, C3orf80, NCAN, MEF2A, ZBTB4, MAP3K2, NUBPL, RGS4, EXT2, KCTD16, C7orf25, EHF, NIPAL3, SLC7A14, CYLD, GLYATL1, HDAC7, VWC2L, TBCK, WWP1, LYSMD3, RAB3B, SLC1A2, OR2T27, TNIP3, ZSWIM5, HTR2C, PRKAA1, SIKE1, GCNT4, RAB27A, MDGA1, ARHGEF15, SLC29A1

Column: 12010_2026_5904_MOESM7_ESM.xlsx-Master_Table-GENE
Genes (405): ANO5, SMTNL2, RPRML, SLITRK4, GABRB2, C1QTNF7, XIRP2, PCDHA11, SSTR1, CCDC110, MMRN1, PPP1R3C, ODAM, HEPACAM2, PDK4, RBP4, TRDN, NPPC, SYNPO2L, PEG3, ASPA, NTRK3, CYP4A11, CADM2, FAM216B, HEPACAM, CTNNA3, PDZRN4, SIAH3, AGTR1, GADL1, CRHBP, RGR, TMEFF2, TECRL, SCRG1, NDST4, BMP5, KLHL38, FMO2, C7, MYZAP, GABRA2, BRINP3, SCN2B, SERTM1, RANBP3L, NR1H4, ATP1A2, ACSM5, KCNJ3, PTPRT, ZPBP, NRG2, SLC5A8, SHISA6, SLC5A7, ABCA8, PRKAA2, KCNA1, KCNJ13, PRG4, UNC5D, SYTL5, FAM107A, GRIN2B, BTC, ANKRD31, ARMC3, ANKS1B, GDF10, HS6ST3, STMN2, ZNF536, NEXMIF, PPP1R1A, PKHD1L1, CBLN1, WDR17, NEK10, IGSF5, PDE11A, IL22, ACTN2, CIMAP3, SH3BGRL2, GALR1, CCDC85A, CLDN10, LHCGR, TRMT9B, PCDHA4, CFTR, CNGA3, KLHL14, NPY1R, PCDHA12, ZDHHC22, PCDHAC1, NDNF, UNC45B, ART4, RAB3C, DLG2, EPHA6, KCNC1, TSPAN19, ATP13A5, KRTAP3-2, ANGPTL1, PRH2, GIPC2, FGF10, FAM135B, MYPN, CHST9, BEST3, PABPC1L2B, ISL1, AQP2, PCK1, POU1F1, LRRC3B, FGF14, KLB, GRIA2, KBTBD12, DDIT4L, EYA1, GRIA1, DLK1, MT1A, ANGPTL5, KRTAP13-2, SMPX, SLC35F1, MYBPC1, KLF15, MAPK4, AR, GALNTL6, ADH1B, GPC5, ART5, BSND, RGS7BP, MUC21, CRB1, CHRM2, RGN, SLC13A2, ZNF471, SYNPR, BCAS1, SH2D1B, TMEM132C, IYD, FSD2, MYLK3, SEZ6L, PTPN20, ENPP3, TTC29, CYP3A4, CLVS1, LRRC2, PTCHD1, CACNB4, GPR12, ANKRD20A1, CYP1A2, SCN11A, CYP2C19, KIAA0408, FBXO40, ENAM, CAPN13, UGT2B11, LMO3, MYRIP, COBL, TTPA, KCNC2, SLC4A10, IGSF10, THSD7B, HRC, SCIN, DNASE2B, CLCA4, SYPL2, ALKAL1, ARX, TFAP2B, GPM6A, NRXN1, KHDRBS2, APOBEC4, CPNE4, MYF6, CA3, SEC14L3, ADH4, MAGEE2, PPP1R9A, SMCO1, GNAT1, KCNA5, CDH19, GRIK3, DCT, ZBTB16, TRARG1, CHRDL1, CEACAM7, CTTNBP2, AGBL1, FMN2, HLF, GDF5, FABP7, TNMD, VGLL2, PCDHAC2, DRD1, ASTN1, SLC6A4, MYOT, NCMAP, GRIA4, STOML3, SRL, PMP2, CLDN8, CSN2, LRRC31, SLCO4C1, TMPRSS12, PRRG3, ZNF728, DGAT2L6, VWC2, OSTN, ROBO2, CA8, IP6K3, GABRB3, MRAP, ASB15, HCN1, CLVS2, LONRF2, CCDC160, MSTN, ZDHHC15, SLITRK3, KCTD4, ZCWPW2, PPARGC1A, TCEAL6, DCX, GLYATL1, LIPF, PDE4C, SPOCK3, CDH10, ABRA, CFAP91, AQP4, NRG3, SCN7A, TYRP1, ESRRG, TOX3, SNAP91, PPDPFL, MTMR8, RBFOX1, SLC5A9, NKAPL, HFM1, ADGRB3, CGNL1, RIMS1, VWC2L, SLC4A4, HCAR1, GREM2, SPHKAP, KCNA2, PCDH20, ATP2B2, BMP3, NPY5R, FGF20, LUZP2, LMX1A, CYP2F1, SLC9A4, PIK3C2G, FADS6, CLUL1, ASB11, ART3, TEX26, CCL16, VIP, SLC7A14, SHISA3, OXGR1, GLYAT, TBL1Y, AGXT, METTL24, TMEM100, RPS6KA6, DYNAP, SVOP, GABRA4, TF, AMOT, ADCY2, MOGAT2, PCDHA13, PTCHD3, FAM149A, CNTN2, CDO1, CBLN4, PCDHA3, WDR49, VWDE, CRYM, OGN, SLC34A2, ANKRD66, LRP1B, ASB5, SEMA3E, FRRS1L, CDH20, ERBB4, PLCXD3, SCG3, B3GALT1, SHISA9, KRTAP4-8, IL17D, CTNND2, ZMYND12, NOL4, DNAAF6, DLGAP2, LRRTM3, PPP1R3A, PLD5, NTF3, GCOM1, XKR4, LRRC18, KLHL32, KLHDC8A, HSD17B13, ADIPOQ, GSG1L, EPHA5, PLN, EPPIN, ZNF492, UGT1A7, RIC3, KCNA4, C6, HMGCLL1, SLC27A6, NPY2R, UNC13C, DIO1, MUC7, YIPF7, B3GALT5, LAMB4, KCTD8, IL17F, SRRM4, PLP1, DPP10, SAMD5, KCNB1, GOLT1A, GPR26, MYOZ2, KRT222, GRID2, CCL15, TRIM55, RALYL, FAM47E, ASXL3, WIF1, TMPRSS11B, SYT4, DNAH12, GDF7, SYN2

Column: 12010_2026_5904_MOESM7_ESM.xlsx-Overlapping_ALL_4_TCGA-GENE
Genes (5): HLF, KCNJ3, KLHL14, AGTR1, DLG2

Column: 12010_2026_5904_MOESM9_ESM.xls-miRNA_Target_Edges-target; 12010_2026_5904_MOESM9_ESM.xls-miRNA_Target_Nodes-node
Genes (15): PCDHA13, KLHL14, FBXO40, AR, CA10, HLF, NR3C2, GABRB2, DLG2, PCDHA12, TOX3, KCNJ3, AGTR1, PCDH20, PRKAA2
